Paper: PMC10805007
Gene lists read by software from the paper's tables and supplementary files (Rummagene). Names were converted to human gene symbols, whatever the organism studied; row order is not kept.

Column: mmc1.pdf-6-
Genes (13): RPS21 RPS27 RPS18 RPS17 RPS26 RPS16 RPS19 RPS15 RPS24 RPS23 RPS20 RPS25 RPS13
